Paper: PMC9136564
Gene lists read by software from the paper's tables and supplementary files (Rummagene). Names were converted to human gene symbols, whatever the organism studied; row order is not kept.

Column: WJSC-14-267.nxml--Unnamed_0
Caption: The role of **2**  Potential enzymes targets for cancer stem cell therapy, role in metabolism, treatment strategy in cancer stem cell-based therapyMTaseMATα2IDO1TDO2GLDCPHGDHSHMT1/2GLS1GDHCBSCGLGCLGSSGOT1GPT2PRODH
Genes (11): CBS, CTH, GLDC, GLS, GOT1, GPT2, GSS, IDO1, PHGDH, PRODH, TDO2
